Paper: PMC12491015
Source: Rummagene, which extracts columns of genes from supplementary tables. Genes are given as human symbols even where the study used another organism, and not in the table's order.

Column: jcav16p3823s1.xlsx-Table_S1-Table_S1_Whole_genome_correlation_analysis
Genes (12): TRUB1 PUS1 PUS7L RPUSD2 TRUB2 PUS10 PUS7 RPUSD4 PUSL1 RPUSD3 RPUSD1 DKC1

Column: jcav16p3823s1.xlsx-Table_S1-Unnamed_1
Genes (434): OTUD4 COTL1 NPRL2 CHTF8 AKT1S1 ELOVL1 FHIP1A EXOSC5 LYSMD1 MED25 MCCC1 AIP MRPS26 BRMS1L ZFTA LRRC14 C9orf40 LTAP1 C3orf52 CLTA MIER1 DRAP1 EIF2D DPM3 CAPNS1 AP2S1 ATP5MC1 FDXACB1 MTRFR EXOSC1 EML6 CCDC77 FYTTD1 C2orf76 NAP1L4 DPM2 LENG1 COA8 EPN1 AHSA1 C8orf76 BPNT1 NDUFA8 METTL18 DICER1 ERGIC3 NSL1 MCL1 BMP1 NDUFAF3 EIF5A2 MYB IDH3A NAF1 FBXO36 FYB2 ETS1 NDUFA3 GGPS1 DDAH2 CCDC71 NPIPB3 FLVCR1 CLDND2 ARHGEF40 COA6 LYRM4 CLIP1 DBT NDUFAF2 KIAA1671 NME1 DNAJC27 AP3S1 MIMS1 LTBP1 CDK5R1 EFNA4 FOSL2 MIDEAS BAP1 CPNE8 CDCA3 NME4 LAPTM4B GMEB2 MRPL11 DSE CHCHD1 ARFGAP3 CLPX ADCY7 FKBP11 FERMT1 LYSMD3 MBOAT7 MRPL17 DOCK5 LNX2 BOLA2B ATG5 GNAS ACP6 FAT4 CRACD ARSJ ODF2L ALDH6A1 COMMD5 N4BP2 NPR2 CYP2C8 B4GALT5 BCL7C MAP2K2 KDM6B LYPD6B NFKB1 KAT2A HDGFL3 FGFRL1 MRPL48 HIVEP2 GABRA3 CLPP ACOT8 IDS CAV1 APIP COMTD1 MEF2A CDS2 GNG5 ITFG1 CYP4V2 MRGBP FBXW7 CHIC2 INTS6 ITGA6 CKS2 DUS1L HIVEP3 CAMLG BRAT1 ATRIP HMCN1 AKT3 MYO3A FARS2 BAG2 ATG101 MEN1 CNEP1R1 CMTR2 ORAI1 C6 ITPA GLIS3 NFATC3 MRPS25 AUP1 CYB561D2 KDM6A MRPL14 EIF3E CCNI MRPS15 MVB12A EEFSEC DTD1 KLHL29 EDF1 IFRD2 SLC61A1 ACTR5 EIF4A1 DENND4A NDEL1 CYBB HDHD3 HPSE AHCY IQGAP1 ATP11B ANKRD54 NMD3 AFF1 CCDC30 CCNL1 MED14 DPY30 CLNS1A B4GALT2 CCDC34 LRRC40 ITPRIPL2 ARFRP1 ABCF2 MRPL22 MANBAL HIRA CCT3 FGFR1 DCUN1D3 ERAL1 METTL5 CSTF1 CAPS2 JOSD2 CDC123 FBXO10 BOP1 ABHD18 BOLA1 IL1RAP GPANK1 ALKBH4 GPRC5B CUEDC2 OSER1 ERCC2 CD320 BTBD1 ADISSP EVC2 MORN2 EPAS1 FKBP8 HDAC11 NCLN GNPAT GEMIN6 BLOC1S6 HDHD2 CCDC12 FKBPL EDEM1 FCGR2A HAUS8 NT5C3B C19orf47 FBXL3 GDPD1 OGFRL1 IMPDH2 LRRC8B CRK CAMKMT MSR1 HPX ACADM NRBF2 EXOSC4 NXPE3 HIF1A FAR1 CMSS1 DNAJB12 ENTREP3 GNPNAT1 MFSD8 MRPS16 OGG1 NRIP1 ELF1 MRPL13 HELB FUT8 HSPA1L EIF5 MIDN MIEN1 CCDC186 ARL2BP FGFR4 IP6K2 AGBL5 FLT1 LZTR1 MRPS21 LTA4H MAPKAP1 DYRK1B MARCHF1 OPHN1 H3-3A CDK17 ODC1 HSD17B6 NR1H2 KDM7A MTERF3 CREB5 ARL5B ARAP2 ARHGEF12 HPS6 GPAA1 JMJD4 FAM174C NDRG3 DNMBP IFTAP BZW1 MTCP1 AIFM2 MYPOP GAS7 CASP4 NDFIP2 GSK3A GNAI1 LARP1B CENPM ATP10D MRPL51 ARHGAP42 CGAS ARMCX1 GHDC G6PC3 ATP6V1C1 HOOK1 CTSD AKAP6 CDK5 HGH1 GTF3C5 MON1A FOXRED2 CTBS EEF1B2 LMBRD1 MN1 MTG2 AKIRIN1 ATP2B1 AGAP3 ARF6 MIA3 AFG3L2 CD86 COPS6 MZT2A CRYBG3 GADD45GIP1 FEM1B DLC1 ANAPC11 HIVEP1 BCAP31 GNA13 NOSIP NUDT7 NSMCE2 NLGN3 BMP2K HNRNPA1L3 ELOF1 MZT2B FAM135A FSAF1 IYD OGFOD3 KIFAP3 NAGPA FLAD1 NENF DMAC2 GOLPH3 NLE1 OSMR MYL6B B4GAT1 GLT8D1 FBXO46 BAZ1A C1orf35 CHD4 CTNND2 ELF2 FAM111B GLB1L2 ALG8 CTTNBP2NL KLHL28 CASZ1 COMMD7 HCK BLCAP KLHDC3 LRSAM1 CLDN1 CASP7 CENPB EDEM2 HAPSTR1 AP5S1 GET4 NPM3 MAP2K1 NUDT3 CCHCR1 CSTB MAK EMC3 BNIP2 IRF2BPL HIGD2A ARPC1A AKAP13 PEX39 COMMD4 IFT25 CRTAP EXOSC7 LRRFIP1 IL6ST HADHB MAML2 CDK5RAP2 CALHM6 ELP6 DYNC2H1 CCDC167 HRAS ARV1 NDUFS5 NAA10 CD63 BCKDHB DDX3X C3orf80

Column: jcav16p3823s1.xlsx-Table_S1-Unnamed_5
Genes (13): PUS1 TRUB1 PUS3 RPUSD3 PUSL1 TRUB2 RPUSD1 PUS10 DKC1 PUS7 RPUSD2 RPUSD4 PUS7L

Column: jcav16p3823s1.xlsx-Table_S1-Unnamed_6
Genes (394): RECQL4 RPS24 RPUSD2 UQCC2 TMEM109 PCDHGB7 SLC26A6 POF1B SNX5 POC1A TYSND1 RPL27 PPFIBP1 TUBG1 PDXDC1 PNPLA8 TLE3 SLC25A36 TP53RK RPUSD4 TATDN2 PER2 ZNF827 RP2 PSMF1 VWA8 YES1 PNP SF3B4 PRAF2 PLAC1 RPL37A TRMT112 RNF220 RPS2 RPL10A SNRPE PHC1 POLR1H UROD PLSCR1 PCED1A SLCO2B1 RPL37 SLC35H1 RPL35 PFN2 SGO1 UBTD1 TIGD5 RFXANK RPS27A RPS20 SLC66A3 RPP25L PHLDB1 SEM1 PDE8A PLOD3 UBE2Q1 TMCC3 TIMM8B SEMA3C RRN3 UNG UQCC5 PPIA PTGES2 SLC25A24 RFNG RPLP2 PIGC RNASEH2C TARBP1 SHLD1 RPS7 TUBB4B PCBP4 SF3A2 PYCR3 URM1 SNX9 TIGAR PTRH2 SRP14 SLC39A13 SPACA9 PTCD1 SNRNP35 PELI1 RTL6 UBE2T RPL5 P2RX7 TIMM50 TCF7 SEMA4B PAWR TAF4B THOC7 ZNF460 TUBB6 TWSG1 PEX5 PPOX TPRA1 SORBS1 RHEBL1 ZNF518B PTTG1 SAMD10 TTC1 RPL31 SLU7 USP12 TESK1 RPLP0 PPP1R14B TMEM263 WDR5 ZSCAN22 SHROOM4 POLA2 UXS1 ZDHHC16 ZNRD2 RACK1 TRUB2 TBC1D20 RANGRF RRP15 PPP3CA RPS9 RPS6 RPLP1 TRIM65 TOMM20 TZMP1 RPSA PFDN1 PYM1 SPDYE5 SLC44A3 SEMA5A RINL PTPN13 SGMS2 POLR2E PDLIM5 RBL2 WDSUB1 SEC62 RPL18 RBBP9 TCP11L2 QKI RAPGEF5 SHARPIN PLEKHA2 RPUSD3 SRSF8 SMAP1 WDR77 RPS15 PA2G4 ZNF133 PCNA PTPN2 ZER1 TMEM14C TMEM230 RLIM PABPC4L POLR1C SPATA24 RHPN2 UQCRB RPS5 SSNA1 USP9X PSMD4 PYCR2 RUVBL2 PTDSS2 ZNF691 PQBP1 PCDHGC3 TRAIP TADA3 TRIM24 SAMSN1 TMEM42 SMUG1 SWT1 RPL7A STX10 TNS1 ZNF654 RPL8 TUSC2 UBALD2 RBM7 RAB33B TNRC6A PSMC3 PFDN4 PPP2R5E WIPF1 UBOX5 ZNF597 SIGLEC10 WRNIP1 RAD54B RPL4 RELT THAP7 SNRPA UBL7 UBXN1 SPATC1L ZNF711 RRAS SPC25 SNU13 TKT SUV39H1 SPRY2 RPS19 TMEM115 SLC8B1 SORT1 POLR2L RAB15 USP53 PPIL3 SETBP1 SHLD2 ROMO1 RPS25 ZMAT5 SNAP47 QARS1 ZNF524 SRPRB TK1 RAB31 RPL27A PTPN23 ZFX PCBP1 RAP2B RPL28 SS18L2 PAXX USP38 XRRA1 RNF19B ZBTB25 ZMYND19 SMARCA5 SSBP1 PSMG1 PABPC1 RPL32 PLA2G12A RPS21 SYNE2 TCFL5 RDM1 TLCD1 VPS72 TBC1D32 ZNF526 SERGEF TRIM11 PPP1R18 ZNF382 PSMG4 PEDS1 RPL24 TMEM177 XYLT2 PTPRE PLAUR TFPT SDHAF2 TBC1D13 TAS2R20 SH2B3 PPP1R10 UBQLN4 TMEM250 TMEM126B SEC14L1 TEX261 SCAMP3 SH3GLB2 PSMB4 RPL13A QTRT1 PEX11B RRP8 POLR2J TMEM101 SCNM1 ZBTB21 SNRPB TMEM258 SGTA PUS1 PTER PTPRO PSMB3 POLR2A RPS14 XRN1 WDR70 SNRPC SAC3D1 RIN2 TMUB1 RPS8 RPL36 SPIRE1 RABAC1 ZSWIM6 SERF2 SDF2 PFKFB3 OTUD4 RPL6 WASHC3 PALM2AKAP2 ZNF366 SYNGR2 TRMT1 RAPH1 YAF2 SPSB2 PRPF19 SRBD1 PLEKHH2 TRIM28 RPL29 RUNX1 RPL15 PDCD2L SLC35A4 RPL38 RPS11 SMYD3 WDR73 SIAH1 SAMD1 SNRPF VPS28 PLPPR1 TJP2 TSPO RPL12 TXN UCK1 PDHB TTL SMAD1 RAD18 RPL14 MISFA PDCD5 RPS13 TMEM223 THOC3 SMC5 TEX264 RPP40 PHLDB2 TRIM16 RAPGEF2 ZXDA TRMT10C STRN3 SENP6 RRP9 PMM2 STIMATE RPL23 RPL19 RALY RBM34 POP5 RPS3 SERPINB9 PRUNE1 STAT3

Column: jcav16p3823s1.xlsx-Table_S2-Table_S2_Differential_pseudouridylation-related_genes_between_tumor_and_normal_tissues
Genes (135): TIGD5 C1orf35 BCKDHB EFNA4 PFN2 DSE LNX2 SEC62 CDK5R1 ABHD18 EML6 PFKFB3 ITGA6 PLSCR1 KDM7A SMYD3 CLPX C6 TRIM11 NUDT7 HCK TK1 MCL1 SRSF8 SEMA5A RECQL4 NDFIP2 PABPC4L SERPINB9 SCAMP3 AKAP6 RBL2 HMCN1 CKS2 PNP ACADM HOOK1 CENPM LYPD6B SPATC1L ZNF382 IL6ST SPIRE1 PALM2AKAP2 CHIC2 HDAC11 ZBTB21 DLC1 GPAA1 CYP2C8 IRF2BPL FAT4 SORT1 VWA8 MYO3A MAP2K1 PDLIM5 GABRA3 ARHGAP42 SLCO2B1 SPRY2 IL1RAP DBT MISFA FHIP1A BOLA2B ALDH6A1 SGO1 PCDHGB7 NXPE3 LARP1B IYD CALHM6 CCDC34 ENTREP3 FGFR1 ARAP2 KDM6B SPSB2 HSD17B6 LAPTM4B KAT2A RHEBL1 CCT3 SCNM1 LRRC14 SAC3D1 NRBF2 TLCD1 NDEL1 GLB1L2 POLA2 SPC25 CDCA3 RAD54B CLDN1 CCHCR1 DCUN1D3 LTBP1 TRIM16 HPX ARL5B TRAIP PLEKHH2 PTTG1 CYBB UBE2T PHLDB2 SGMS2 BOP1 SAMSN1 PTCD1 PTPN13 PCDHGC3 FLVCR1 MSR1 FYB2 USP38 RAB33B FERMT1 ARSJ HIVEP1 GNPNAT1 RAPH1 FAM111B SLC26A6 NRIP1 TKT SORBS1 CYP4V2 RDM1 NSMCE2 CTBS TJP2 TARBP1
